Paper: PMC4552032
Source: Rummagene, which extracts columns of genes from supplementary tables. Genes are given as human symbols even where the study used another organism, and not in the table's order.

Column: pone.0136499.s007.doc-0-Gene
Caption: carrier protein (ACP), as well as two unknown proteins (UP1 and UP2; Table 1, **S2 Table**)  Functional classification of Arabidopsis orthologs corresponding to the new tomato reference genes.(DOC)  Click here for additional data file
Genes (5): NDUFAB1, PDC, TAF6, LSM7, CLP1
